Paper: PMC5670210
Gene lists read by software from the paper's tables and supplementary files (Rummagene). Names were converted to human gene symbols, whatever the organism studied; row order is not kept.

Column: 41598_2017_14967_MOESM8_ESM.xlsx-subcluster1-Unnamed_4
Caption: Dataset 7
Genes (122): A4GALT, AACS, ACAD8, ACSS2, ADCY5, AK4, AKT2, ALX3, ANGPTL5, ARSD, ATP10A, ATP11B, AZGP1, BDNF, BRI3BP, C2orf72, CAMKK1, CCDC85C, CEBPA, CHODL, CLDN15, CMAS, COL1A1, CRABP2, CRY2, CTBS, CXCL14, DBI, DBT, DHCR24, DIPK1C, DTX4, EEPD1, EN1, EPHX1, ERBB2, FAM169A, FASN, FBXO24, FDFT1, FGF7, FHIP1A, GCAT, GCSH, GINS2, GLYCTK, GPI, GPT2, GREB1, HDAC4, HOXC13, HPSE2, IDH1, INSYN1, IRX1, IRX5, JUP, KCTD14, KCTD15, KNG1, KRT13, LGALS12, LIG1, LRATD1, LRP3, LRRC20, MBOAT2, MERTK, MID1IP1, MIEF2, MMP15, MST1, MST1R, MT-ND6, MTURN, MUC20, MVD, MVK, MYH7B, NADK, NFIC, NPTXR, NR1I2, NRG2, NRN1, PALD1, PCYT2, PITPNM3, PKD2L1, PLEKHA6, PNPLA3, PRRX2, RORC, RXRA, SACK1D, SARDH, SDR16C5, SELE, SGCD, SHMT1, SIX2, SLC25A13, SLC25A33, SLC27A6, SLC67A1, SLC7A4, SP5, SREBF1, SYT17, TBX15, THEM6, TLCD3B, TMEM182, TMEM52, TMEM61, TNNC1, TST, TUBA8, TXLNB, UBE2L6, UNC5A, ZIC4

Column: 41598_2017_14967_MOESM8_ESM.xlsx-subcluster2-Gene_Symbol
Caption: Dataset 7
Genes (137): A2M, ADAP2, ALPL, ALX1, ARHGAP25, ARHGAP45, ARMC12, ATF3, BAMBI, BGN, BHLHE40, BIN2, BLK, C11orf96, CARD11, CCL5, CCNL1, CD2, CD244, CD27, CD3D, CD3E, CD5, CD6, CD7, CD8A, CD8B, CD96, CFD, CHN2, CHRNE, CMKLR2, CORO1A, CTSW, CX3CL1, CXCR3, CXCR4, CXCR6, CYP2E1, CYTIP, DEDD2, DENND1C, DLK1, DLX5, DNAJB1, DUSP1, EBI3, EGR3, FAM13C, FHL5, FLI1, FMNL1, FYB1, GATA3, GZMM, HCST, HES1, HLA-DOA, HMCN1, HOXA6, HOXC6, HOXC8, IGF2, IGFALS, IL2RB, IL2RG, INKA2, ITK, JAK3, JUN, LAT, LCK, MAP4K1, MFAP4, NCOR2, NEXN, NGF, NOCT, NR4A1, NR4A3, OSM, P3H2, PARP12, PI16, PLCL1, PLEKHO1, PLK2, PLK3, PLN, PPP1R15A, PRF1, PTGER4, PVRIG, RASAL3, RASIP1, RERGL, RGS1, RGS14, RGS2, RHBDF2, RHOH, RIPOR3, RUNX1T1, RUNX2, SASH3, SAT1, SCML4, SEMA4A, SEMA5A, SEPTIN1, SFRP2, SH2D2A, SH3BP1, SHISA2, SLA2, SLAMF1, SLIT2, SLIT3, SNX20, SPRY1, SULF2, SUSD3, TAGLN, TBC1D10C, TBX21, TCF21, TCF23, TCIM, TGM2, TMC8, TRAF3IP3, VEGFC, WAS, WT1, ZAP70, ZFP36, ZNF683

Column: 41598_2017_14967_MOESM8_ESM.xlsx-subcluster3-Gene_Symbol
Caption: Dataset 7
Genes (111): ADAMTSL3, ADRB3, AFF4, AGO1, AIF1, AMMECR1L, ATF6, AXL, BMP7, C1QA, C1QB, C1QC, C5AR1, CALCRL, CBL, CCL2, CCR1, CD14, CD163, CD300E, CD84, CD86, CFH, CLCN5, CLEC4G, COL14A1, COLEC12, CPAMD8, CPE, CR2, CREB3L2, CRYBG3, CSF1R, CTSS, CYBB, DACT2, DHRS9, DIP2B, DKK3, DSE, EEIG2, EFEMP1, EMILIN2, ENPP5, EPB41L3, EPS8, ERAP1, FBN1, FCGR2B, FLRT2, GFPT2, HECW1, HEG1, HIPK1, HOXC4, IL13RA1, IL18, IL1R1, IQGAP2, KCNE3, KMT2A, LCP1, LIPC, LPAR1, LRRC8B, LTBP1, MMP16, N4BP1, NTN4, PAMR1, PCSK5, PDE5A, PDP1, PEAK1, PITX2, PLA2G4A, PTAFR, PTAR1, QSER1, RAB8B, RB1, RECK, RHOBTB3, RLIM, SDSL, SGCE, SH3D19, SLC39A6, SPRED1, SRGN, SRPX2, SYK, SYT9, TBC1D4, TGFBR3, THBD, THY1, TIMD4, TMEM132C, TMEM255A, TMTC1, TNFSF15, TYROBP, UBR2, UGGT1, USF3, UTP15, VASH2, WEE1, WNT2, ZNF445

Column: 41598_2017_14967_MOESM8_ESM.xlsx-subcluster4-Gene_Symbol
Caption: Dataset 7
Genes (280): ADA2, ADAM19, ADAMTS1, ADAMTS4, ADCY7, ADGRD1, ADGRF5, ADGRG6, ADGRL4, AFAP1L2, AHR, AKAP12, ALDH1A3, ALOX15, AMOT, AMPH, ANKRD29, ANKRD44, ARHGAP28, ARHGAP30, ARHGAP31, ARHGAP4, ARHGAP9, ARID5B, ARL4C, ASPN, ATP2A3, B2M, BCL2A1, BEX3, BICC1, BTG2, C17orf58, CAPN5, CAPRIN2, CASP8, CBLB, CCDC88B, CCR2, CCR5, CCR8, CD1D, CD248, CD274, CD3G, CD4, CD53, CD55, CD74, CDH19, CDK8, CERS4, CHORDC1, CMTM3, COL13A1, COL8A1, CPM, CPT1A, CREB5, CTSC, CTTNBP2NL, CYFIP2, CYP4B1, CYTH4, CYYR1, DNASE1L3, DOCK10, DOCK2, DOCK8, DOK2, DTNA, EDNRB, ELK3, ELMO1, EMB, EMCN, ENPP1, EPSTI1, ERBB3, ETV1, EVI2B, F2R, F8, FAIM2, FASLG, FBLN5, FCER1G, FCHO1, FCHSD2, FERMT3, FGD2, FGD3, FHOD3, FLT1, FNBP1L, FOS, FRMD3, FRMD4B, FZD6, GCGR, GJA1, GLI3, GMFG, GPR171, GRAP2, GUCY1A1, HCK, HCLS1, HERC6, HLA-DRA, HOXB2, HS3ST2, HSPH1, HTRA3, IFIT1, IKZF1, IKZF3, IL10RA, IL12RB1, IL18RAP, IL21R, IL7R, INPP5D, IRF5, ISLR, ITGA1, ITGA4, ITGAD, ITGAM, ITGAX, ITGB2, ITGB7, KALRN, KANK4, KCNK5, KCNN3, KDR, KITLG, KLF7, LAMP3, LAPTM5, LAT2, LDLRAD4, LOXL1, LRRC8C, LTBP2, LUM, LVRN, MAFF, MBOAT1, MFAP5, MICAL2, MID1, MPEG1, MRC2, MTSS1, MYO1B, MYOF, MYRF, NAALAD2, NCKAP1L, NCR1, NEDD4, NGEF, NGFR, NHSL1, NLRC3, NOX4, NPY1R, NR4A2, NRROS, NUP210, OCA2, OLFML2A, OTUD1, P2RX1, PADI2, PARP14, PARVG, PAWR, PCOLCE2, PDE4B, PDE7B, PDGFRB, PEG10, PELI2, PHACTR2, PIK3AP1, PIK3R5, PKIB, PLA2G5, PLAAT2, PLAT, PLAU, PLCE1, PLEKHB1, PLXDC2, PLXNC1, PPARGC1A, PPP1R16B, PRELP, PREX1, PRKCB, PSD4, PSTPIP1, PTHLH, PTPRC, RAB6B, RAPH1, RERG, RFX7, RGS5, RICTOR, RUNX3, S1PR3, SAMD9, SCG3, SCN2B, SEMA3A, SERPINA5, SFMBT2, SH2D1A, SHCBP1L, SIT1, SLA, SLAMF6, SLAMF7, SLAMF8, SLC15A3, SLC37A2, SNCA, SNRK, SOX10, SP4, SPARCL1, SPI1, SSH2, ST8SIA4, STING1, STK17A, STK17B, STON2, SVOPL, SYNE2, TACSTD2, TAGAP, TBX18, TBX5, TBXA2R, TC2N, TES, THEMIS2, TIMP1, TIMP3, TIPE2, TLE1, TLR2, TLR3, TLR4, TMOD3, TMTC2, TNFRSF1B, TNFSF10, TNFSF14, TNIK, TNXB, TRERF1, TRPC6, VAV1, VEGFD, VSIG4, VWA5A, WDFY4, WIPF1, WSCD2, WWC1, WWTR1, ZBTB2, ZFP36L1, ZNF366

Column: 41598_2017_14967_MOESM8_ESM.xlsx-subcluster5-Gene_Symbol
Caption: Dataset 7
Genes (99): AKT1S1, ANKRD12, BCO1, BDH1, BICDL1, BMP5, CALB2, CATSPERQ, CAVIN3, CCDC154, CFAP100, CITED1, CLCF1, COL11A2, COL18A1, COX14, CPNE9, CPZ, CRYM, DBP, DDTL, DGKQ, ELMOD1, EPN1, EXD3, FAM78B, FHL2, FRMD1, FRZB, G0S2, GPR146, GUCY2C, GUK1, H2AJ, HAGHL, HCFC1R1, HDAC10, HGFAC, HOXA10, HOXA9, HOXB7, HOXC10, HOXC11, HOXC12, HOXC9, HSF4, IRF7, IRX3, ISL2, IZUMO4, KCNK7, KCP, KIFC2, LMOD1, MAP1B, MAPK12, MATN4, MDFI, MED15, MLXIPL, MROH6, NDOR1, NOG, NPFF, NSMF, P2RX6, PARP10, PLIN5, PRAM1, RHBDD3, RIPK3, RPL12, S100A8, S100A9, S100G, SERINC2, SH3GLB2, SHC2, SLC22A17, SLC28A1, SLC2A4RG, SLC34A3, SLC41A3, SNRNP70, SPATA2L, TEDC2, TMEM59L, TP53I13, TPBGL, TPGS1, TUBGCP6, VWA1, WDR90, WDR97, XRCC3, ZBTB42, ZFPM1, ZIC1, ZNF511

Column: 41598_2017_14967_MOESM8_ESM.xlsx-subcluster6-Gene_Symbol
Caption: Dataset 7
Genes (39): ABCA1, ADARB1, ADCYAP1R1, AR, CAPN6, CCL24, CD47, CDON, CEMIP2, CNTN1, CPD, CYP1B1, EIF4EBP2, F13A1, F2RL2, FMO3, GPAM, GPR107, GPRC5A, HOXB5, KERA, KIF1B, LNPEP, MAB21L1, NOTCH2, OSMR, PDPR, PROCR, PTGFR, RALGAPB, SETD7, SHOX2, SKAP2, SLC4A4, SMPD3, TMEFF2, UBXN2B, UST, VIT

Column: 41598_2017_14967_MOESM3_ESM.xlsx-SATvs_VAT-Unnamed_8
Caption: Dataset 2
Genes (153): AACS, ADARB1, ADCYAP1R1, ALDH1A3, ALPL, ALX1, ALX3, AMPH, ANKRD12, AR, ARHGAP25, ARHGAP9, ARMC12, ATF3, BHLHE40, BLK, C11orf96, CARD11, CCL5, CCNL1, CD2, CD27, CD3D, CD3E, CD6, CD96, CDON, CEMIP2, CHODL, CHRNE, CMKLR2, CNTN1, COL13A1, CTSW, CX3CL1, CXCR3, CXCR4, CYP1B1, CYP2E1, DBP, DEDD2, DENND1C, DHCR24, DLK1, DLX5, DOK2, DTX4, DUSP1, EBI3, EIF4EBP2, FBLN5, FHL2, FYB1, GATA3, GCGR, GPAM, GPR107, GZMM, HCST, HDAC4, HECW1, HES1, HMCN1, HOXA10, HOXA6, HOXA9, HOXB7, HOXC10, HOXC6, HOXC8, HOXC9, HSF4, IGF2, IGFALS, IKZF3, IL21R, IL2RB, IL2RG, INKA2, ITGAD, JAK3, JUN, KCP, KIF1B, KRT13, LAT, LCK, LIPC, LNPEP, MAB21L1, MFAP4, MROH6, MT-ND6, MTURN, MYRF, NCOR2, NEXN, NGF, NOCT, NOTCH2, NR4A1, NR4A3, NUP210, OSMR, PDPR, PI16, PITPNM3, PITX2, PLA2G5, PLCL1, PLEKHO1, PLK3, PLN, PRF1, PTGER4, PTPRC, PVRIG, RASAL3, RASIP1, RERGL, RGS1, RGS2, RIPK3, RIPOR3, RUNX2, SASH3, SCML4, SELE, SEMA4A, SEPTIN1, SETD7, SFRP2, SGCD, SH2D1A, SH2D2A, SH3BP1, SHOX2, SLA2, SLAMF1, SLAMF6, SLC27A6, SLC4A4, SLIT2, SLIT3, TBC1D10C, TBX15, TCF21, TCF23, TMC8, TMEFF2, WAS, WT1, ZAP70

Column: 41598_2017_14967_MOESM3_ESM.xlsx-SAT_vs_TAT-Gene_Symbol
Caption: Dataset 2
Genes (241): A4GALT, ABCA1, ADAMTSL3, ADCY5, AFF4, AGO1, AHR, ALDH1A3, ALOX15, AMMECR1L, ATF6, AXL, BCO1, BICDL1, BMP5, C1QA, C1QB, C1QC, C5AR1, CALB2, CALCRL, CAPN6, CATSPERQ, CAVIN3, CBL, CBLB, CCDC154, CCL2, CCL24, CCR1, CD14, CD163, CD300E, CD47, CD53, CD84, CD86, CDH19, CDON, CEMIP2, CFAP100, CFH, CITED1, CLCF1, CLCN5, CLDN15, CLEC4G, COL11A2, COL18A1, COLEC12, COX14, CPAMD8, CPD, CPE, CPNE9, CPZ, CREB3L2, CRYBG3, CRYM, CTSS, DACT2, DBP, DDTL, DGKQ, DHRS9, DIP2B, DIPK1C, DOCK2, DSE, EFEMP1, EIF4EBP2, ELMOD1, EN1, ENPP5, EPB41L3, EPN1, ERAP1, ERBB3, EXD3, F13A1, F2RL2, FAM78B, FBXO24, FCGR2B, FHOD3, FMO3, FRMD1, FRZB, GFPT2, GPR146, GPRC5A, GUCY2C, GUK1, H2AJ, HAGHL, HCFC1R1, HDAC10, HEG1, HGFAC, HIPK1, HOXA10, HOXA6, HOXA9, HOXB5, HOXC10, HOXC11, HOXC12, HOXC13, HOXC4, HOXC9, HSF4, IL10RA, IL13RA1, IL1R1, IL7R, IQGAP2, IRF7, IRX3, IRX5, ISL2, ITGAM, IZUMO4, KCNE3, KCNK7, KIFC2, KMT2A, LCP1, LMOD1, LRRC8B, MAB21L1, MAP1B, MAPK12, MATN4, MDFI, MED15, MIEF2, MLXIPL, MMP16, MROH6, MST1, N4BP1, NAALAD2, NCKAP1L, NDOR1, NGEF, NOG, NPFF, NR1I2, NSMF, NTN4, OSMR, PARP10, PCSK5, PCYT2, PDE4B, PDE5A, PDP1, PEAK1, PEG10, PHACTR2, PITX2, PKD2L1, PLA2G4A, PLIN5, PPARGC1A, PRAM1, PROCR, PTAFR, PTAR1, PTGFR, QSER1, RAB8B, RALGAPB, RB1, RHBDD3, RHOBTB3, RORC, RPL12, S100A9, S100G, SACK1D, SARDH, SCN2B, SERINC2, SH3D19, SH3GLB2, SHC2, SHOX2, SKAP2, SLC22A17, SLC28A1, SLC2A4RG, SLC34A3, SLC39A6, SLC41A3, SLC67A1, SLC7A4, SMPD3, SNRNP70, SPATA2L, SPRED1, SRGN, SYK, SYT9, TACSTD2, TAGLN, TBC1D4, TBX5, TEDC2, THBD, THEM6, TLCD3B, TMEFF2, TMEM132C, TMEM52, TMEM59L, TMTC1, TNFSF15, TNIK, TP53I13, TPGS1, TUBGCP6, UBR2, UBXN2B, UGGT1, USF3, UST, UTP15, VIT, VSIG4, VWA1, WDR90, WDR97, WEE1, XRCC3, ZBTB42, ZFPM1, ZIC1, ZIC4, ZNF445, ZNF511

Column: 41598_2017_14967_MOESM3_ESM.xlsx-VAT_vs_TAT-Gene_Symbol
Caption: Dataset 2
Genes (600): A2M, A4GALT, AACS, ACAD8, ACSS2, ADA2, ADAM19, ADAMTS1, ADAMTS4, ADAMTSL3, ADAP2, ADCY5, ADCY7, ADGRD1, ADGRF5, ADGRG6, ADGRL4, ADRB3, AFAP1L2, AHR, AIF1, AK4, AKAP12, AKT2, ALDH1A3, ALOX15, ALPL, ALX1, ALX3, AMOT, ANGPTL5, ANKRD29, ANKRD44, ARHGAP25, ARHGAP28, ARHGAP30, ARHGAP31, ARHGAP4, ARHGAP45, ARHGAP9, ARID5B, ARL4C, ARSD, ASPN, ATF3, ATP10A, ATP11B, ATP2A3, AXL, AZGP1, B2M, BAMBI, BCL2A1, BCO1, BDH1, BDNF, BEX3, BGN, BHLHE40, BICC1, BIN2, BLK, BMP5, BMP7, BRI3BP, BTG2, C17orf58, C1QA, C1QB, C1QC, C2orf72, CALB2, CAMKK1, CAPN5, CAPN6, CAPRIN2, CASP8, CBLB, CCDC85C, CCDC88B, CCNL1, CCR2, CCR5, CCR8, CD14, CD1D, CD2, CD244, CD248, CD27, CD274, CD3D, CD3E, CD3G, CD4, CD5, CD53, CD55, CD6, CD7, CD74, CD84, CD86, CD8A, CD8B, CD96, CDH19, CDK8, CEBPA, CERS4, CFD, CHN2, CHORDC1, CITED1, CLCF1, CLDN15, CMAS, CMKLR2, CMTM3, COL13A1, COL14A1, COL1A1, COL8A1, COLEC12, CORO1A, CPAMD8, CPM, CPT1A, CPZ, CR2, CRABP2, CREB3L2, CREB5, CRY2, CRYM, CSF1R, CTBS, CTSC, CTSS, CTSW, CTTNBP2NL, CX3CL1, CXCL14, CXCR3, CXCR4, CXCR6, CYBB, CYFIP2, CYP2E1, CYP4B1, CYTH4, CYTIP, CYYR1, DACT2, DBI, DBT, DDTL, DENND1C, DHCR24, DIPK1C, DKK3, DLK1, DLX5, DNAJB1, DNASE1L3, DOCK10, DOCK2, DOCK8, DOK2, DTNA, DTX4, DUSP1, EDNRB, EEIG2, EEPD1, EFEMP1, EGR3, ELK3, ELMO1, EMB, EMCN, EMILIN2, EN1, ENPP1, ENPP5, EPB41L3, EPHX1, EPS8, EPSTI1, ERAP1, ERBB2, ERBB3, ETV1, EVI2B, F13A1, F2R, F8, FAIM2, FAM13C, FAM169A, FAM78B, FASLG, FASN, FBLN5, FBN1, FBXO24, FCER1G, FCGR2B, FCHO1, FCHSD2, FDFT1, FERMT3, FGD2, FGD3, FGF7, FHIP1A, FHL5, FHOD3, FLI1, FLRT2, FLT1, FMNL1, FNBP1L, FOS, FRMD1, FRMD3, FRMD4B, FRZB, FYB1, FZD6, G0S2, GCAT, GCSH, GFPT2, GINS2, GJA1, GLI3, GLYCTK, GMFG, GPI, GPR171, GPT2, GRAP2, GREB1, GUCY1A1, GUCY2C, HCK, HCLS1, HEG1, HERC6, HLA-DOA, HLA-DRA, HMCN1, HOXA10, HOXB2, HOXC11, HOXC12, HOXC13, HOXC4, HOXC8, HPSE2, HS3ST2, HSPA6, HSPH1, HTRA3, IDH1, IFIT1, IKZF1, IKZF3, IL10RA, IL12RB1, IL18, IL18RAP, IL2RB, IL2RG, IL7R, INPP5D, INSYN1, IQGAP2, IRF5, IRX1, IRX3, IRX5, ISL2, ISLR, ITGA1, ITGA4, ITGAD, ITGAM, ITGAX, ITGB2, ITGB7, ITK, JAK3, JUN, JUP, KALRN, KANK4, KCNE3, KCNK5, KCNN3, KCTD14, KCTD15, KDR, KERA, KITLG, KLF7, KNG1, KRT13, LAMP3, LAPTM5, LAT, LAT2, LCK, LCP1, LDLRAD4, LGALS12, LIG1, LOXL1, LPAR1, LRATD1, LRP3, LRRC20, LRRC8C, LTBP1, LTBP2, LUM, LVRN, MAFF, MAP4K1, MBOAT1, MBOAT2, MDFI, MERTK, MFAP5, MICAL2, MID1, MID1IP1, MIEF2, MMP15, MPEG1, MRC2, MST1, MST1R, MT-ND6, MTSS1, MUC20, MVD, MVK, MYH7B, MYO1B, MYOF, MYRF, NAALAD2, NADK, NCKAP1L, NCOR2, NCR1, NEDD4, NFIC, NGEF, NGF, NGFR, NHSL1, NLRC3, NOCT, NOG, NOX4, NPTXR, NPY1R, NR1I2, NR4A1, NR4A2, NR4A3, NRG2, NRN1, NRROS, NUP210, OCA2, OLFML2A, OSM, OTUD1, P2RX1, P2RX6, P3H2, PADI2, PALD1, PAMR1, PARP12, PARP14, PARVG, PAWR, PCOLCE2, PCSK5, PCYT2, PDE4B, PDE5A, PDE7B, PDGFRB, PEG10, PELI2, PHACTR2, PI16, PIK3AP1, PIK3R5, PKD2L1, PKIB, PLAAT2, PLAT, PLAU, PLCE1, PLCL1, PLEKHA6, PLEKHB1, PLK2, PLK3, PLN, PLXDC2, PLXNC1, PNPLA3, PPP1R15A, PPP1R16B, PRELP, PREX1, PRF1, PRKCB, PROCR, PRRX2, PSD4, PSTPIP1, PTAFR, PTGER4, PTHLH, PTPRC, PVRIG, RAB6B, RAPH1, RASAL3, RECK, RERG, RFX7, RGS1, RGS14, RGS2, RGS5, RHBDF2, RHOH, RICTOR, RIPOR3, RLIM, RORC, RUNX1T1, RUNX3, RXRA, S100A8, S100A9, S100G, S1PR3, SACK1D, SAMD9, SARDH, SAT1, SCG3, SCML4, SCN2B, SDR16C5, SDSL, SEMA3A, SEMA4A, SEMA5A, SEPTIN1, SERINC2, SERPINA5, SFMBT2, SGCE, SH2D1A, SH2D2A, SH3BP1, SHC2, SHCBP1L, SHISA2, SHMT1, SIT1, SIX2, SKAP2, SLA, SLA2, SLAMF1, SLAMF7, SLAMF8, SLC15A3, SLC25A13, SLC25A33, SLC2A4RG, SLC37A2, SLC41A3, SLC67A1, SLC7A4, SLIT2, SLIT3, SMPD3, SNCA, SNRK, SNX20, SOX10, SP4, SP5, SPARCL1, SPI1, SPRED1, SPRY1, SREBF1, SRGN, SRPX2, SSH2, ST8SIA4, STING1, STK17A, STK17B, STON2, SULF2, SUSD3, SVOPL, SYNE2, SYT17, SYT9, TACSTD2, TAGAP, TBC1D10C, TBX15, TBX18, TBX21, TBX5, TBXA2R, TC2N, TCF21, TCF23, TCIM, TES, TGFBR3, TGM2, THBD, THEM6, THEMIS2, THY1, TIMD4, TIMP1, TIMP3, TIPE2, TLCD3B, TLE1, TLR2, TLR3, TLR4, TMC8, TMEM182, TMEM255A, TMEM61, TMOD3, TMTC1, TMTC2, TNFRSF1B, TNFSF10, TNFSF14, TNIK, TNNC1, TNXB, TPBGL, TRAF3IP3, TRERF1, TRPC6, TST, TUBA8, TXLNB, TYROBP, UBE2L6, UNC5A, VASH2, VAV1, VEGFC, VEGFD, VSIG4, VWA5A, WAS, WDFY4, WEE1, WIPF1, WNT2, WSCD2, WT1, WWC1, WWTR1, ZAP70, ZBTB2, ZFP36, ZFP36L1, ZIC1, ZIC4, ZNF366, ZNF683

Column: 41598_2017_14967_MOESM10_ESM.xlsx-Supplementary_Table_S9-Unnamed_1
Caption: Dataset 9
Genes (62): BMP7, CCL2, CCL5, CCR1, CCR2, CCR5, CCR8, CD2, CD27, CD274, CD4, CD47, CD6, CD86, CD8A, CD8B, CLCF1, CLDN15, CNTN1, COL11A2, COL1A1, CSF1R, CX3CL1, CXCL14, CXCR3, CXCR4, CXCR6, FASLG, FLT1, HLA-DOA, HLA-DRA, IL10RA, IL12RB1, IL13RA1, IL18, IL18RAP, IL1R1, IL21R, IL2RB, IL2RG, IL7R, ITGA1, ITGA4, ITGAM, ITGB2, ITGB7, KDR, KITLG, LIFR, NGFR, OSM, OSMR, PDGFRB, PTPRC, SELE, TNFRSF1B, TNFSF10, TNFSF14, TNFSF15, TNXB, VEGFC, VEGFD

Column: 41598_2017_Article_14967.nxml--Unnamed_1
Caption: system. For instance, RXRα, DBI, and SLC27A6 were enriched in PPARs signaling pathway (Table **5**)  Differentially expressed genes that were involved in the immune system and endocrine systemVATRXRADBISLC27A6PPARGC1AAKT2TNFRSF1BCAMKK1SREBF1PIK3R5SHC2CBLCBLBLOC105606031KCNN3ADCYAP1R1CREB5CREB3L2ADCY7ADCY5
Genes (18): ADCY5, ADCY7, ADCYAP1R1, AKT2, CAMKK1, CBL, CBLB, CREB3L2, CREB5, DBI, KCNN3, PIK3R5, PPARGC1A, RXRA, SHC2, SLC27A6, SREBF1, TNFRSF1B
